Gene lists read by software from the paper's tables and supplementary files (Rummagene). Names were converted to human gene symbols, whatever the organism studied; row order is not kept.

Genes (476): AARS1, ACBD3, ACP5, ADGRV1, ADIPOR1, ADM, ADM2, AGER, AKNA, AKR1C1, AKR1C3, ALDH1L2, ALG13, ALG2, ANKMY1, ANKRD37, ANKRD65, AP1S3, AP5Z1, APOD, APOL2, ARF4, ARFGEF2, ARFIP2, ARHGAP42, ARL1, ARLN, ASIC4, ASPM, ATAD3A, ATF3, ATF4, ATF5, ATF6, ATOH8, ATOX1, ATP1A2, AZGP1, BAALC, BEST1, BET1L, BEX2, BHLHE40, BID, BLVRB, BMF, BORA, BRF2, BST2, BTN3A3, C11orf96, C1QL2, C1S, CA14, CADM2, CADM3, CAPS, CARS1, CASZ1, CAV1, CAV2, CCDC167, CCN1, CCNG1, CCNP, CCNT1, CCZ1, CDC42EP5, CDCA5, CDKN1A, CDKN1C, CEBPB, CELF3, CEMIP2, CFD, CHAC1, CHADL, CIART, CITED2, CLDN3, CLN6, CNOT2, CNTNAP4, COG5, COG6, COL11A2, COL12A1, COL15A1, COL20A1, COL2A1, COL9A1, COPA, COPB1, COPB2, COPG1, COQ10A, CPAP, CRABP2, CREB3, CRYAB, CSKMT, CUL4B, CYB561D2, CYB5D2, DCAF1, DCTN4, DDR2, DERA, DERL1, DHRS2, DIPK1A, DNAAF3, DNAJC10, DNHD1, DNTTIP1, DOK5, DPH2, DPH7, DPP9, DUSP1, EDEM3, EEF1AKMT4, EGF, EGLN3, EGR1, EGR2, EHD4, EIF2AK3, EIF2S2, EIF4A2, ELMO3, EPHX1, ERV3-1, FAH, FAM229A, FAM8A1, FBXO32, FBXO44, FEM1A, FGF21, FHIP1B, FIBCD1, FNIP1, FOS, FUCA1, FUOM, G0S2, G6PD, GABRA3, GADD45B, GADD45G, GAP43, GARS1, GDF15, GFPT1, GLMP, GOLGA3, GOLGA5, GOLPH3L, GOSR1, GOSR2, GPNMB, GPR107, GPT2, GRAMD1B, GSDMB, GSTP1, GTF2F1, GZF1, H1-0, H1-2, H2AC17, H2AC6, H2AC8, H2AJ, H2BC11, H2BC18, H2BC21, H2BC26, H2BC5, H2BC6, H2BC8, H2BC9, H3-3A, H3-3B, H3C10, H3C3, H4C11, H4C12, H4C5, HACE1, HCFC1R1, HECTD2, HERPUD1, HES1, HES4, HES5, HEXIM1, HEY1, HID1, HMOX1, HS3ST3A1, HSD17B6, HSPA1A, HSPA1B, HSPA6, HSPA9, HSPB3, HYOU1, IARS1, ID1, ID2, ID3, IFI6, IFITM2, IFITM3, IGDCC4, IGFBP7, ILDR2, INHBE, INPP5B, ITGA10, JDP2, JUP, KCNIP2, KCNK6, KDELR2, KDELR3, KISS1R, KLHDC10, KLHDC8A, KPNA4, LAMP5, LAYN, LCNL1, LFNG, LGALS3, LMO1, LNPK, LONP1, MAB21L1, MADCAM1, MARS1, MC4R, MCEE, MED14, MED8, MFSD2A, MGST1, MIMS2, MLXIPL, MMP17, MMP9, MORN1, MRO, MSMP, MSRA, MST1, MT2A, MT3, MTHFD1L, MTHFD2, MTOR, MVP, MYDGF, MYEOV, MYSM1, NADK2, NEDD4L, NEFL, NEFM, NES, NIT2, NLGN3, NMNAT3, NOC4L, NOL6, NOVA1, NPRL2, NPTX1, NPTX2, NQO1, NR1D1, NRGN, NUDT15, NUPR1, NXPH4, NYNRIN, ODAD4, OSBP, OSBPL2, OSGIN1, OXR1, PCDH10, PCDH18, PCF11, PCK2, PCLAF, PCNX3, PCSK1N, PDE2A, PDP1, PER3, PES1, PGCKA1, PGM2L1, PGM3, PHF19, PHGDH, PHLDB3, PIP5K1A, PIR, PKIA, PLPP5, PLXDC1, PMEL, PMM2, POFUT2, POLR2C, POLR3D, PON2, PPP1R15B, PPP1R16A, PPP1R1A, PPP2R5B, PRDX1, PROM1, PRR16, PSAT1, PSMC4, PSPN, PTPRJ, PYGL, RAB32, RAB3GAP2, RCN1, RELB, RGS2, RIMS2, RINT1, RIT2, RLBP1, RNF112, RNPC3, RPL22L1, RPRML, RPS6KC1, RUSF1, RXRA, RYR1, S100A10, S100B, S1PR3, SAMD5, SAR1B, SAT1, SAXO4, SCG2, SCRT1, SDCBP2, SEC13, SEC16A, SEC22B, SEC23A, SEC23IP, SEC24A, SEC24D, SEC31A, SEC61A1, SEC61G, SERP1, SERPINH1, SERPINI1, SESN2, SEZ6L2, SH2D3C, SHMT2, SIRT5, SKIC2, SLC1A5, SLC30A5, SLC31A1, SLC31A2, SLC35A2, SLC35E1, SLC35F6, SLC38A12, SLC6A9, SLC7A11, SLC7A5, SMIM24, SMIM40, SMOC1, SMYD5, SNCB, SNPH, SNX19, SORD, SP110, SPARCL1, SPATA1, SPINT2, SPP1, SPRY1, SPSB3, SPTY2D1, SRA1, SRGAP1, SRP54, SRPRA, STMN2, STN1, STUM, SUSD1, SVIP, SYT4, SYVN1, TAC3, TCEAL5, TEAD2, TGDS, TGFA, THSD7A, TIMM8A, TIMM8B, TINCR, TIPE1, TJP3, TM4SF1, TM6SF1, TMEFF2, TMEM130, TMEM135, TMEM214, TMEM225B, TMEM62, TMEM63A, TMF1, TNFRSF1A, TNIK, TNNI3, TNR, TOPBP1, TRIB3, TRMT1, TRMT2A, TRPM4, TXN, TXNDC11, TXNRD1, UFM1, UGGT2, UPP1, UQCRHL, USP11, VGLL2, VLDLR, VMP1, VPS53, WARS1, WDR46, WDR90, XBP1, YIF1A, YIPF2, ZBTB35, ZCCHC7, ZDHHC24, ZMYND10, ZNF10, ZNF134, ZNF275, ZNF417, ZNF583, ZNF598, ZSWIM8
Column: elife-96257-supp1.xlsx-S1_All_treatments_clusters-Table_S1_DESeq_All_treatments_clusters

Paper: PMC11296706
